Source: Rummagene, which extracts columns of genes from supplementary tables. Genes are given as human symbols even where the study used another organism, and not in the table's order.

Genes (9): BRCA1, CIITA, CREB1, E2F1, E2F4, SP1, TP53, TUG1, YBX1
Column: BMRI2020-6537462.nxml--Gene_symbol
Caption: P = 4.74∗10−5, and CIITA (modulelinks = 5, P = 4.19∗10−7). As shown in **Table 5**  Functional roles of the strongest correlations of lncRNAs and TFs in IPFMALAT1RNU1-1FENDRRTUG1E2F1TP53SP1YBX1BRCA1E2F4CREB1CIITA

Paper: PMC7290873
